Paper: PMC11660126
Gene lists read by software from the paper's tables and supplementary files (Rummagene). Names were converted to human gene symbols, whatever the organism studied; row order is not kept.

Column: jcav16p0227s1.pdf-2-Gene
Genes (16): ATP5F1A, LRPPRC, MT-ATP6, MT-ATP8, MT-CO1, MT-CO2, MT-CO3, MT-CYB, MT-ND1, MT-ND2, MT-ND4, MT-ND5, NDUFB8, RPLP0, SDHB, UQCRC2
